Paper: PMC2687459
Gene lists read by software from the paper's tables and supplementary files (Rummagene). Names were converted to human gene symbols, whatever the organism studied; row order is not kept.

Column: 1471-2407-9-145.nxml--Gene
Caption: genes with PFS were calculated and those with an absolute value of correlation ≥ 0.**2**  Features of the 26-gene refined modelDDR1PRDX4RYKHMOX1GNB5PIK3CAELMO1GPSM2PTK7TNFRSF1AECOPRAC1RGL2TNFRSF10BPRKCIMAPK13VEGFARHOBNUDT4ATP2C1GNASCAMK2GITGA6P2RY5PRKD2CC2D1A
Genes (26): VEGFA, PTK7, CAMK2G, TNFRSF10B, RYK, RGL2, MAPK13, LPAR6, ITGA6, VOPP1, PRKD2, NUDT4, GNB5, ATP2C1, ELMO1, PRKCI, PRDX4, HMOX1, CC2D1A, RAC1, RHOB, GPSM2, PIK3CA, GNAS, DDR1, TNFRSF1A
